Paper: PMC6412446
Source: Rummagene, which extracts columns of genes from supplementary tables. Genes are given as human symbols even where the study used another organism, and not in the table's order.

Column: nutrients-11-00219.nxml--Homology; nutrients-11-00219.nxml--Abbreviation
Caption: The functions of these proteins, taken from the UniProt database (http://www.uniprot.org/), are shown in **Table 2**  Name and function of the brain identified proteinsSCRN1CALRATP5BGFAPHSPA5SPTAN1IMMTUQCRC1NDUFS1MAP1SATP5A1MAGEA11GAPDH
Genes (13): IMMT, SCRN1, MAGEA11, ATP5F1B, UQCRC1, NDUFS1, GAPDH, SPTAN1, ATP5F1A, MAP1S, CALR, GFAP, HSPA5
